Paper: PMC6595612
Gene lists read by software from the paper's tables and supplementary files (Rummagene). Names were converted to human gene symbols, whatever the organism studied; row order is not kept.

Column: 12920_2019_540_MOESM1_ESM.xlsx-Sheet1-Gene_Symbol
Caption: In the microarray analysis, **1**  Development and validation of GMI signature based random survival forest prognosis model to predict clinical outcome in acute myeloid leukemia (XLSX 32 kb)
Genes (106): ABLIM1, AKTIP, ANXA3, APP, AREG, ATF3, ATXN1, BACH2, CA2, CAMP, CCNA1, CDC14B, CDK6, CEACAM1, CFD, CHI3L1, CKAP4, CLEC11A, CPNE3, CRISP3, CSGALNACT1, CXCL2, CXCL3, CXCL8, CXCR2, CYFIP2, CYP4F3, DOCK9, DUSP10, ETS1, FCGR3A, FCGR3B, FLT3, FOSB, FOXC1, FOXO1, GBP1, GIMAP4, GIMAP7, GJB6, GLCCI1, GNA15, GNG2, GPR155, GTSF1, H1-2, HOMER3, HOXA10, HOXA5, HOXB6, HS3ST3B1, IGF1R, IGF2BP2, IGF2R, IGFBP7, IL7R, IPCEF1, JUN, KBTBD7, KLF12, KYNU, LCN2, LEF1, LGALS1, LRIG1, LTB, LTF, MAFF, MAML2, MGAT4A, MGST1, NAP1L3, OLFM4, ORM1, PAG1, PDLIM1, PHLDB2, PLBD1, PLEKHA1, PLXNC1, QPCT, RASGRP1, RIPOR2, RNASE2, RORA, SAMD3, SCML4, SGPP1, SLAIN1, SLC37A3, SNTB2, SOX4, STAB1, STAR, STK38, SYNE1, SYNE2, TAGAP, TBC1D4, THEMIS, TPSAB1, TPSB2, TUBB6, UGCG, WT1, ZBTB38
